Paper: PMC3836826
Source: Rummagene, which extracts columns of genes from supplementary tables. Genes are given as human symbols even where the study used another organism, and not in the table's order.

Column: v1.xml-Table_1-A_Inflammatory_immune_response_GO_0006954_0006955
Genes (97): ADAM17 ADM ADORA1 AKT1 ANGPTL4 ASPA BIRC2 BLNK C1R CD163 CEBPB CNP DDIT4 ECE1 EDN1 EGLN2 ELP1 ENPP2 ERBB3 FCGRT FKBP4 FKBP5 FTH1 GTPBP1 HDAC9 HIF1A HIF3A HSP90AA1 HSP90B1 HSPA1A HSPA5 HSPA8 IFITM2 IFITM3 IL1R1 IL33R IL4R ITCH ITGA2 KIR2DL3 KLK6 KLRG1 LIPA LTB4R MAG MOG MPZL2 MR1 MT1A MT1B MT1E MT1F MT1G MT1H MT1HL1 MT1M MT1X MT2A MT3 MT4 MYEF2 MYT1 NR3C1 OAS1 OMG PDLIM1 PLA2G4C PLD2 PLLP PLP1 PMP2 PNP PRKCQ PRKRA PROK2 PXK PYGM S100A8 S1PR3 SDC2 SEMA4D SERPINA3 SLC11A1 SMAD1 SOCS3 SOD2 TAC1 TARP TF TGFB3 TGFBR3 TNFRSF1A TNFSF10 TRAF6 UGT8 ULBP2 VLDLR
